Source: Rummagene, which extracts columns of genes from supplementary tables. Genes are given as human symbols even where the study used another organism, and not in the table's order.

Genes (19): MAPK14 RAC1 ASAP1 ITGA6 CASP3 BCAR1 CDKN1B PXN STAT5B VAV1 NOTCH2 CTTN GIT1 PLCG1 ITGA4 SOS2 PIK3CA CASP8 ITGA9
Column: main.nxml-Table_1-Gene_name

Genes (20): ITGA4 CASP8 VAV1 ASAP1 NOTCH2 STAT5B CASP3 WASL RAC1 ITGA9 MAPK14 ITGA6 PIK3CA CTTN BCAR1 GIT1 CDKN1B PLCG1 SOS2 PXN
Column: main.nxml-Table_5-Gene_name

Paper: PMC11252417
